Source: Rummagene, which extracts columns of genes from supplementary tables. Genes are given as human symbols even where the study used another organism, and not in the table's order.

Genes (51): KLF3, C1QC, S100A8, OASL, MT-CO2, GRN, SPTA1, CMPK2, RETSAT, HP, PSME1, ANXA2, PGLYRP1, SPI1, S100A9, SMOC1, CNDP2, URM1, LGALS3, RDH12, RSAD2, IRF7, MYL9, DDB1, KIFC1, MT-CO3, IFT46, DNAJA4, ACAA2, LBP, EIF6, RMC1, RNF114, SND1, TF, TRIM5, ISG15, GDE1, SVIP, STOM, LRG1, RRM2, DGAT2, LGALS8, CASQ2, STX11, SOD2, SNRPA1, LGALS9, RETN, SPHK1
Column: mmc4.csv--KO_name

Genes (551): CD14, CMTR1, BCAS2, UQCRC2, RNF114, MFF, GCLM, TRPC4AP, CTSE, IL27RA, SNRPN, ARHGAP4, COX7B, TNFRSF1B, ABCC5, UBE2B, DDIT4, IFITM1, S100A9, LSP1, VAMP8, DNAJA4, TNK2, TRIM28, DCXR, MT-CO2, B3GALT4, EIF2AK1, CREG1, RMC1, TRAPPC2, ACTR8, SH3BP1, ARAP1, BCL2L13, NDUFA5, JUND, BCL3, ALOX15, CSNK1D, GFAP, MAU2, SH3GLB2, RPL11, SNRPA1, FBXO9, UXS1, CTSA, ERF, GM2A, CALCOCO1, TOLLIP, ACAA2, PKLR, LGALS9, CNP, SMOC1, RPS5, FECH, ELOC, RPS28, OTC, CYB561A3, GMFG, C5AR1, VAMP5, PPP4C, SHISA5, ALOX5AP, HPCAL1, NCOA4, KLF3, TAF8, PSMB10, CDK9, DAZAP2, CD37, DIABLO, SOD3, ARHGEF12, ENDOD1, PPOX, CDC34, TSPYL2, UBA7, NAPSA, TMEM59, RIOK3, SNRNP27, S100A6, UBE2O, TSPAN14, SEC62, KLHDC2, CPOX, CD3D, POLDIP3, TRADD, MAP3K11, UBE2V1, NAGLU, KLK7, GNA15, SIT1, LCP1, CYCS, ATF4, ASMTL, SLC4A1, SPHK1, COXFA4, S100A8, ASCC2, SDHA, CCT3, TRIM15, ARHGAP9, HMOX1, MAP4K2, CISH, NCF1, KLF2, ATP6AP2, CCPG1, BBIP1, C1QC, SLC23A1, B2M, SORL1, RACK1, ISCA1, ABHD12B, GPX4, SPPL2A, NPL, PPME1, NAP1L4, POLE3, NFS1, AMFR, OASL, PHOSPHO1, ARHGEF1, ATP5PF, IRF7, TBCEL, CTNNBL1, UBE3B, PCYT1A, NUP210, ATP6V1E1, HP, ANKH, MIF, FGR, OAT, SDS, HSP90AA1, CD63, PSMB9, ATP5PD, RPS20, TLR9, CLNS1A, SYNJ2BP, NDUFAF8, MBOAT7, TMEM183A, FHDC1, CES1, TREM1, AHCY, MARCHF5, UNC93B1, FHL3, ZAP70, GID8, ST6GALNAC4, PCYOX1, PSME1, HMBS, BCAS3, CLIC1, NOP53, PSMB3, NDUFB4, IBTK, ATP13A1, XK, PRCC, LMNA, MT-CO3, MRPL38, STRA6, YBX1, EEFSEC, GDPGP1, MYG1, CSF2RA, AP2S1, DNAI4, MARCHF8, PTPRC, PEBP1, TF, ART4, RGS14, DUT, SWAP70, RNF123, CRTC3, SERINC3, SSBP3, IL16, GYPA, MCM5, CDK16, CHMP5, MPP1, FES, PDCD1, URM1, NCF4, TMEM254, ISCU, JUNB, FDPS, MMP9, SERPINF1, DOK3, GLIPR2, TRAK2, RPS27, SELPLG, SVIP, RPL10A, TENT5C, DCAF12, HBE1, LAMTOR4, CALR, UBE2H, SLC2A6, ITGB7, SLC11A1, ERAL1, ARPP19, HSPE1, ABCB6, SLC16A3, RPL18A, AKR1E2, GPAA1, SRI, SLC16A1, SOD2, MGLL, SLC6A4, CD6, OGDH, SPTB, UBE2F, NNMT, KEL, IGLL1, EEF2, ATG101, NDUFA10, ARL2BP, PLEK, NT5DC2, SMIM11, VIM, TIMM17A, SLC7A5, RANBP9, NDUFB6, GABARAP, CCNDBP1, CASQ2, VAV1, IL1RN, CDK13, SH3YL1, SPTA1, PLP2, CBR1, CLP1, YIPF4, GRN, SYNGR2, CNBP, PADI4, LILRA5, TMED2, PPP1R18, PRXL2B, EMG1, ST13, CENPA, STRADB, INO80C, RUNX1, USP19, CYB5A, C1QB, TCP11, SEC61G, LGALS8, EIF5B, CTTN, GCH1, PHYHIP, CAT, MPC1, LTB, RABIF, PSMB8, EIF4E, FUZ, PTPA, TNFRSF18, PYM1, CCR7, RSAD2, CAPG, UBAC1, PTP4A2, TREM2, SND1, RPL27A, ATP5IF1, SIRT2, RDH12, RHOG, PXN, RPS19, SLC35H1, RETSAT, TXNDC12, ANXA2, BCL2L1, TMBIM6, IFT27, WWP2, SNCA, FN3KRP, IFNAR2, CORO1A, FOS, RPS15, SMIM13, DDI1, GFI1, RAE1, EIF6, RAB5C, SIPA1, SPI1, PAGR1, DHRS3, NSMCE2, TNFSF14, SLFN14, CNDP2, CASP6, VPS13A, TSG101, IRF5, EDEM2, CCDC90B, CHRNB2, SEC13, YPEL5, TUBGCP5, EPB42, PGLYRP1, GNB1, PNP, PQBP1, PLSCR2, RPL5, RASGRP4, SLC25A37, ITM2C, GRAP, MOGS, MAP2K7, IL1B, YBX3, PPP1R13B, ISG15, GHITM, SKIC8, TMEM176B, IFT46, EIF2B2, PSMB1, SOCS3, LMO2, KIFC1, NFKBIA, PLIN2, ZBP1, CMAS, GBA1, HAX1, UBE2J1, COPS9, RPL7A, HMGA1, PRKCD, SLC2A1, RNF5, SOWAHA, UBAP1, NHERF2, IGH, CDK4, COX7A1, PIGT, SNRPB, CMPK2, DUSP1, BSCL2, PTGR1, APC2, GP9, GDE1, BOLA3, PTGS1, CST9, FUT7, ARL4A, MTHFD2, IRF9, LITAF, CDH1, STOM, TAP1, OTUD5, RPS16, WDR83OS, CEBPD, PSTPIP1, TAPBP, AUH, SDE2, LTB4R, CORO7, RRM2, POLR2K, DGAT2, SKP1, MEN1, MCL1, SPINT2, RPL4, PKN1, FHIP2B, NDUFS5, MYL9, JAK3, POLR2G, RPS21, RASSF5, HBQ1, PC, OCIAD1, MPC2, MFN2, CR1, RPL31, EEF1G, RPS10, TIMM10, PIGQ, AHSA1, DDB1, MINPP1, CINP, FCER1G, TPM2, ANKRD9, CYBA, SCAMP1, DLST, CFP, FOXO3, HOPX, ADAM8, MTF1, TRIM5, RAB3IP, POLR2L, TYROBP, PSMA3, APOE, LYZ, GNPTG, NDUFC2, RPA3, KLHL27, CAMP, CLEC1B, UQCRH, RBM42, PGD, CSF1R, CSF3R, STX11, LRG1, ABCB10, MSH5, TBC1D10A, RPS9, LBP, RAC2, ASB1, CD74, RPL8, COX14, PPIP5K1, RPL7L1, RPS18, CD47, SLC43A1, CA2, PAM16, RPSA, SAP18, KRT2, SOD1, CCND3, SELL, TRMT112, HBB, LGALS3, ENDOU, CARM1, RPS3, CIAO2A, CCDC6, RETN, IFI30, CRIP1, UBE2L3, IFI35, GOLPH3, TTLL12, NDUFA9
Column: mmc9.xlsx-protein_cluster-Gene_name

Paper: PMC11471165
